Source: Rummagene, which extracts columns of genes from supplementary tables. Genes are given as human symbols even where the study used another organism, and not in the table's order.

Genes (5): DISP1 HHAT PTCH1 SUFU SMO
Column: cimb-46-00323.nxml-Table_1-Regulator

Paper: PMC11202538
